Source: Rummagene, which extracts columns of genes from supplementary tables. Genes are given as human symbols even where the study used another organism, and not in the table's order.

Genes (5): GLYAT GGCT SERPINA1 AGT GLS
Column: bjbs-80-11044.nxml--HLA-DQ_HLA-DP_IFNλ4

Paper: PMC9894893
